Paper: PMC7610944
Source: Rummagene, which extracts columns of genes from supplementary tables. Genes are given as human symbols even where the study used another organism, and not in the table's order.

Column: EMS114545-supplement-Supplementary_Table_1.xlsx-APMS_analysis-column_descriptions
Caption: in vertebrates, as a prominent and specific binder (Fig. 1b, Extended Data Fig. 2a, **Supplementary Table 1**)
Genes (53): ATP5PD, ESYT2, SDCBP, IGSF1, TFRC, BAG2, RPL31, DDB1, NUCLEOLIN, RPL23, FLVCR1, TUFM, LGALS9, TUBA4A, LGALS8, SLC25A6, SLC25A3, CLGN, SEC61A1, RTN4, ATP1A1, HSPB1, MMP14, ATP5PO, SLC25A22, RTN3, SLC3A2, RPS27, SLC16A3, TYROBP, SLC15A4, S100A8, LGALS3, ATP5F1A, HAT1, ATP5F1B, SURF4, TUBB6, RPN1, SLC1A5, ADGRL2, PGRMC1, SCAMP3, SLC39A14, FAM234A, FCER1G, TUBB, ATP2A2, CANX, LGALS1, CAP1, VDAC2, CD70

Column: EMS114545-supplement-Supplementary_Table_5.xlsx-Proteomics_analysis-Unnamed_1
Genes (1967): IGF2BP2, ETFB, SON, ATP5PF, MAP2K2, PAFAH1B1, TPR, UQCRH, TOR1AIP1, SMARCE1, PTPN6, TRA2A, DECR1, CHD4, KPLCE, CANX, MARK2, NAP1L1, TCP1, UGGT1, FLNB, LIMA1, ERP29, CTSG, HSPA4, ZC3H11A, SMC3, SNRPB2, VPS4A, ATP6AP1, RPS28, TIMMDC1, SEC23IP, IQGAP1, PSMC6, ILK, STOML2, ERH, PRPF3, PLAA, RFTN1, PRCC, TM9SF2, PRKDC, KRT78, NOC2L, NAT10, OXA1L, HSPA8, PPM1G, SH3KBP1, ALDH16A1, FNDC3B, TRIM38, EIF3H, RPL35, GSDMD, PRKCSH, AGO1, SMARCC1, ACIN1, NCAPD2, UTRN, RNF126, GAR1, PARP14, TTN, RBM4, PRMT5, RPS21, EIF3L, ACAT1, SLC3A2, ACSL4, TMEM165, SH3BGRL, ATP5MG, DENND4A, GALK1, RELA, GSTM1, MYL9, TBL3, DCAF7, CPSF7, ACOT7, YES1, LIN7A, EPC1, CEP131, DYNC1I2, LDHA, MTREX, APOBR, DNAJA4, ARPC4, OXSR1, AFTPH, SMARCC2, EIF3M, API5, TSN, RPS19, TRAM1, PLEC, DCAF10, NUTF2, RAB27A, HTATSF1, RPS11, TAP2, MAGOHB, CAMK2G, UBE2V1, RPL18, BCAP31, HDAC7, ZNF609, DHX9, PPP1R12A, ITIH2, RHOT2, ESYT1, CDK1, DDX20, CAP1, SEC24C, B2M, CPSF2, ATP1A1, ATP5F1B, EMILIN2, SLC2A1, UBE2V2, ACSL5, SEPTIN9, DHX36, F5, TSLIG3A, DOCK2, CARM1, DERL1, TNRC6B, GNAI2, VAT1, NARS1, ERP44, SCO2, EIF4A3, H3-3A, ARF5, MTMR3, PKM, RO60, TAPBP, DNAJA1, TPP2, SEC24D, SRRT, RPL14, FXR2, S100A6, TTLL12, TIMM44, RPL11, RAB3GAP2, CCAR2, H4C1, EIF3A, SQSTM1, RPL23, FAR1, HYOU1, COX6C, STING1, CCT4, PABPC4, PIP4P2, DTYMK, P4HB, VDAC2, ALG1, SAE1, OSBP, DDX41, PTDSS1, VTN, PPP6R1, HNRNPA2B1, RPS23, BAG4, PHF5A, KRT6A, BST2, CUL2, RABGAP1L, PSMB4, RAMAC, TXN, TMEM41B, PDCD11, PAG1, KCMF1, CTSB, PSD4, CUL5, RPL37A, SLC25A1, HNRNPH3, PSMB8, RRP9, RPS13, BCLAF1, RAB1A, PSMB1, ZNF281, DDX42, EXOC4, CDIPT, MLEC, LANCL1, CPM, EIF3K, AGO2, PTPN1, TIA1, RAE1, MGST3, NDUFA10, RPS5, C19orf53, FRY, RPS29, SUGP2, PSMD12, ATP6V1B2, AFG3L2, SRP14, CYRIB, PYCARD, TUBGCP3, THRAP3, TRERF1, DDX17, ARF6, STXBP2, BLVRA, SACK1H, WDR12, UGP2, NAPA, SNAP23, BASP1, APRT, RCN1, GAPVD1, DGKZ, GANAB, CAST, LMNA, YTHDF2, GTF2I, NSF, HNRNPUL1, RSL1D1, CSTB, RRAGC, MACROH2A2, KLHDC10, SRP9, SRSF9, DPYSL2, DDX1, KRT5, NKAP, CAPG, XRN2, PSMD2, PAICS, MED25, STK39, UQCRFS1, LASP1, EHMT2, RPL31, CS, GCDH, BANF1, ZNF384, ILF2, TBL1XR1, KRT16, CERS2, LGALS9, SF3B6, SMCHD1, CORO1A, ABCF3, HDAC5, CYC1, ECHDC1, MX2, EIF2B4, FERMT3, RPL10A, AP2M1, KNOP1, RPL13A, ARGLU1, PRPF6, TNPO1, CPSF6, DYRK1A, RPL27, TUBGCP2, CTBP1, FCGR2A, ADPGK, DPM1, NXF1, CYBRD1, RP2, COQ8A, H1-5, DNAJB11, SRP72, DCK, ITIH3, HDAC4, ABCD1, MAEA, SS18, MIDEAS, SNRPD1, LDHB, ZC3H8, ATP5PB, MDH1, CAT, EIF2S3, RPS9, TRNT1, MTHFD1, RAB8A, SMARCA5, APBB1IP, CD44, CROCC, PTBP3, HNRNPD, RAB24, TIAL1, ARF4, IARS1, PMPCB, STT3B, HNRNPR, IPO9, COPS2, WAS, PRMT1, LMF2, KIF2A, RBBP6, JUP, RHOG, DCD, GATAD2A, SNRPD2, TMEM192, TPM4, PGD, S100A9, DHX15, RPL8, LGALS7, SMARCA4, CSK, POR, TRMT2A, SMARCD2, PIP, ABCF2, LTA4H, MATR3, MEMO1, IPO7, YTHDF3, MYO9A, KPNB1, EI24, LTF, CLTC, RPL19, PRRC2C, ADNP, RNASEH2B, DLD, DDX27, UBR4, NCAPD3, FTSJ3, SNX3, SLC4A1AP, TBC1D15, DIAPH1, WDR91, ACLY, NUP155, PGAM1, CHTOP, ATIC, MSN, HSD17B12, DDX46, NPC2, ESYT2, OAS2, RTN4, NCKAP1L, HSPA14, PSMA3, CNNM4, RAP1B, PRKACB, NUP205, P4HA1, IDH2, UQCR10, STX17, ANKRD13A, NNT, RIPK3, EFHD2, VAV1, SCAMP3, POTEJ, COX4I1, ACTB, ARFGAP2, APOBEC3C, SRPRB, CDC20, NDUFB10, KLC1, CNBP, FUS, STT3A, HNRNPH1, GRAMD4, SPTLC1, WDR37, SPECC1L, BECN1, UQCRC1, POLD1, TECR, RPL38, NUCLEOLIN, EIF3CL, SPTAN1, MYCBP2, IMPDH2, UBTF, AK2, CFL1, RAB5C, CRNKL1, PSMD6, OGFR, EEF1D, LSP1, MTPN, IFNGR1, EPRS1, VPS11, NOP56, SNRPA, YEATS4, VPS28, HDAC2, EEF1A1, PCBP2, DMAP1, BID, RPS15A, RPS4X, FLOT2, FSCN1, GNAI3, RACK1, GDI2, PRRC2A, HMGB1, F2, CTSC, ISG15, ALDH1L2, HAT1, RASGRP2, NCBP2, SRSF7, EP400, TMX3, STIP1, PARK7, PPP2CA, YIPF5, TALDO1, SPATS2L, CCT2, BAG2, NDUFA8, TOP2B, HPRT1, ARHGDIB, NOP2, LRCH4, NUMA1, PTPN12, RFC3, HP1BP3, CBX5, COXFA4, RPS26, PSPC1, MYBBP1A, RARS2, RBM17, NUSAP1, LPCAT2, PDCD6IP, SMARCD1, ACTL6A, ALYREF, SDHA, CD109, PRKAR2A, ATP2B4, EIF4A2, RANBP1, TOLLIP, FBL, RFC1, SNTB1, DEFA1, AHSA1, ATP6V1C1, GRB2, AZU1, SRSF6, GNAI1, MED23, ACTA2, UQCRC2, HMGB3, AP1G1, RPS17, RASAL2, CHMP1A, MYL6, GART, FCER1G, NOL6, PYGL, CNP, MRGBP, CAPN1, PPP2R1A, CIRBP, HM13, TK1, POLR2B, SKP1, CCT8, AZGP1, PGLS, SEMG1, GIT2, TMPO, NOLC1, ZNF503, SHMT2, RPL7, TOP1, TMCO1, DPP7, EDC3, RPS18, TIMP3, H3C1, CBX3, TCIRG1, NAA10, SLC25A22, RBBP7, LMNB1, LRPPRC, ENY2, RAB5A, TMOD3, RIOK2, HNRNPUL2, H2BC11, RUVBL1, CYBA, PIGT, RNH1, RCSD1, DARS1, SERPINB8, ING3, VARS1, EIF4G2, RAD52, PLCG2, SEC63, LPCAT1, RAP1A, SLC15A4, EPC2, BROX, IRS2, PHLPP1, KAT5, CDK9, FADS2, NUP210, NOB1, CYP51A1, KRT31, PHF6, RFC4, SACM1L, LMAN2, RPS27, HSPB1, ARAP1, SSH2, RAP2C, RPS15, TRIP12, PIK3C3, KDM1A, COPA, RHEB, ARF3, PHIP, RPSA, RPL30, NPEPPS, KRT27, SF1, DSC1, YBX1, FUBP1, ANXA4, PARP10, SYNCRIP, SERPINB10, RAB10, SNRNP40, NAPRT, PPIG, RPL26, VDAC3, MEF2D, PDS5B, ZMPSTE24, PGP, PPIA, ATP5PO, KRT34, SEC31A, LRRC47, HBD, PLSCR1, ATL3, BAZ1B, KANK2, SCP2, DNAJB6, H2AC21, EARS2, CNOT9, AGPS, TRIP6, SMAP2, BST1, PPA1, SH3BGRL3, TONSL, CSTA, SLC2A5, PPA2, UBLCP1, KRT71, PRPF4, NCAM2, FTH1, NEK7, XIAP, FES, TFAM, KRT13, SRGAP2, SF3B3, PSMD1, PCMTD1, UBR2, GRN, TMEM43, IGBP1, RPS16, RAC2, PPIE, ANPEP, USP10, MYO1E, CD83, TOR4A, CAD, ZNF638, MKI67, WDFY4, CDC42, CPSF1, RDX, EIF4G1, RPS3A, AKR1C1, SULT1A1, QSER1, AHNAK, CLTA, TYK2, CUL1, G3BP2, FKBP4, SSRP1, AHCYL1, DHRS9, PSMC3, PLAUR, XRCC5, ZYX, EIF3I, TAF15, MCM5, SCD, SNRPF, ARHGAP1, FARSA, SIPA1, CCT6A, ATXN10, MRTO4, EGLN1, FARSB, SHKBP1, GOLGA8M, SF3B4, ZNF24, MYO1B, PDXDC1, NAP1L4, SNRPC, RAD50, RPL34, STK10, RPL3, NCLN, WIZ, POLR2C, COA7, CHAMP1, AP2B1, RPN2, KHSRP, ATP6V1H, PUF60, EIF2AK2, FDPS, GATAD2B, IRF5, ZNF326, SLC7A5, MYADM, LGALS1, GGCT, XPO1, MMS19, MCM6, RAB44, CPNE1, CAND1, SVIL, AIG1, KRT4, SMARCA2, IGF2R, SMC1A, ALDH3B1, FAM120A, COTL1, SNRPB, MAP2K7, IKBKG, TFRC, EIF2S1, MVP, RAB39A, EIF3E, MMP14, TMT1B, FH, ATP6V1E1, SEPTIN2, LAT2, CAPNS1, DDB1, GTSF1, BZW1, PES1, UBAP2L, FNBP4, TRMT112, NUP107, ZNF598, VPS35, BPIFB1, POLR2H, WDR26, SPART, E4F1, NUDT1, HCK, APEH, RERE, KIF5B, GPSM3, SYK, CAPZB, HNRNPAB, MEAF6, ARL1, STARD3NL, S100A4, BAZ1A, RAB29, GARS1, LARS1, ANKRD13D, AQR, DDX19B, ANKRA2, SEC22B, BUB3, XRCC6, SCRIB, ZCCHC17, HDGF, SSH3, UHRF1, U2SURP, FLG2, UTP15, FKBP8, ZNF385A, RPS6, UCHL5, SETSIP, NUP37, DDX24, PARP12, RCC2, H1-0, TMED10, ARHGEF6, KRABD3, ZC3H18, PLEKHB2, MBNL1, HK2, GOLGA2, OSGEP, STAU2, PKP4, PCBP1, CYBC1, ZNF629, TOP2A, SLC25A24, MAPK1, RING1, HGSNAT, TBCA, RNF31, ACOT2, MTCH2, KIF2C, EIF3F, ERAP1, PSMB10, AKAP8L, CNN2, TOMM22, UBR1, LGALS9B, UBE2D3, ADH5, ARHGEF2, WDR5, PSMC5, USO1, KRT6B, EIF3B, LCP2, PRKCB, SRRM1, CDKN2AIP, FGR, SLFN5, SKIC3, ALDH2, PSMC4, RAB31, G3BP1, UBA52, SLC38A10, MRC2, PUM3, LONP1, CASP1, NUP62, GNAS, CMAS, RABL3, SAP18, DEF6, HVCN1, LARP1, MARCHF7, PPIH, RHOC, NCAPG, GOPC, PTK2B, POLDIP3, HCFC1, NRDC, ERLIN1, YWHAZ, FOXJ3, PYCR2, RPL10, MED30, KRT24, DYNC1LI1, PPP2R2A, NUFIP2, ANXA2, ANO6, TIMM50, GAPDH, DYNLL1, RNPEP, RBM28, VPS26B, MRPS12, HADHA, PSAT1, RANGAP1, PCBD1, KPNA1, PDIA3, CBFB, LRCH1, UBAC2, TPM1, HNRNPA3, SRRM2, CARD9, NUDC, EEF2, RANBP10, INPP5D, ARHGAP4, KRT1, MYO6, ARHGEF7, PEX11B, ALDOA, OTULINL, HNRNPF, PLD3, SFXN3, DDX5, DOK2, GBE1, FMC1, FAF1, STAT3, SP9, NCF4, WDR82, NTPCR, NDUFA6, S100A11, CSE1L, ABHD14B, LTV1, RPL4, FUBP3, PHB1, VPS4B, ATP5F1D, CD70, OPA1, CLIC4, GNAQ, HEATR1, EFR3A, BRI3BP, RBM39, POLR2A, VIM, EDC4, ACAD9, DNM1L, TPRN, MRPL37, CHCHD3, LRRFIP1, OTUB1, PDIA4, RAB33A, IQGAP3, RANBP9, TBC1D5, EFTUD2, GOT2, ADAR, CSRP1, RPL37, AFG2A, PSMD14, SEPTIN11, RUFY1, NDC1, TUBB, SMARCB1, EIF6, EIF4H, MYO5A, VPS29, H1-3, WDR1, IRF2BP2, NSUN2, GNG5, TLN2, ZNF512, PSMA6, ELANE, PDIA6, ARHGAP11A, SCAF4, CALCOCO2, PCMT1, HSP90AA1, PSMA1, ZNF691, YWHAH, RPL7L1, CASP14, DSP, DNAJC7, SRSF10, TUBG1, SF3B5, DHCR24, TPM2, RASGRP4, SERPINH1, FIP1L1, UBA1, AAK1, TBL2, PRDX1, ANP32A, ANXA1, DNTTIP2, ST13, PABPC1, GLOD4, CHAF1B, NDUFS3, SEC61A1, RAB7A, SUN2, AKR7A2, DECR2, KEAP1, STK11IP, ERMP1, BABAM1, MORF4L1, CAPZA1, C8orf33, RPL36, EPS15L1, ZSCAN12, RPS2, MAST2, NOMO2, BRD8, YARS1, WWP2, C1orf35, SMU1, ALDOC, ACBD3, MYO1G, ACSL3, FAF2, GNL3, TTF2, NLRP3, VCL, ATP5ME, HSPE1, PDLIM5, PHGDH, LAMTOR3, PSMD3, MOV10, RPS25, ZNF124, PRPF19, MYO18A, SUGT1, ATP6V0D1, PLEKHA2, ABCE1, RET, ARCN1, SDF4, CA2, ACTN1, RRP1, VPS26A, SF3A3, HAX1, TWF2, TGFBR1, PSME3, EIF3G, NOL11, GSPT1, HSPA1A, NAGA, TRIM21, SRSF1, GSN, EZR, PTBP1, RAC1, SUCLA2, ARPC3, FLII, PKN1, ATP5F1A, PTGES3, ETFA, LMNB2, SNRPA1, TMED9, HMGA1, PPP1CA, RPS7, SAMHD1, MT-CO2, RPS8, ATG3, JCHAIN, SAFB, RAB6A, SIGMAR1, CAMK2A, TKT, PHB2, PTMA, VTI1B, PLD1, PSMC2, ZEB2, MAP4, SQOR, DCXR, REPIN1, MBOAT7, KARS1, DBNL, CAPN2, SNRNP70, SYMPK, DTX3L, SSH1, SMG7, RAD21, CORO1B, SLC25A5, CORO1C, KRT86, ELOC, ARPC5L, FMR1, BSG, RGS19, HSPG2, RPL22, ARL8B, CNPY2, U2AF1, SPI1, TLR9, RTCB, ATP5PD, KTN1, MTX3, ASMTL, IKBKB, RPS3, HNRNPC, RPL18A, CRABP1, LDB1, RPL29, PPP1R9B, AP1B1, OGT, CAPRIN1, RPL12, TRAP1, ZNF644, AP2A1, SEC16A, RPS12, C3, SDF2L1, VCP, MCM7, SLC16A3, YWHAQ, POP1, SLPI, CHMP2A, ZFP36L2, UBE2G2, H2AZ1, EPS15, PDLIM2, ARPC1B, RAB11B, SCCPDH, GAK, KRT10, MACF1, CD63, ABCF1, SEC13, DDX21, AP1S2, TUBA1C, YWHAB, SLC35B2, RPN1, DAZAP1, RUVBL2, TARS1, MTA2, SERPINB1, RAI14, TMEM33, PPIB, NOP16, RER1, CENPV, SLC25A3, PEX14, AGPAT2, SNU13, U2AF2, CACYBP, SSR4, RPL21, DNAJA3, PSME1, EIF4E, EEF1G, KRT2, SLIRP, H2BC18, TPT1, ATP2A2, SERPINC1, GMPS, GPX1, RARS1, UMPS, MYL12B, FASN, LYST, STOM, RPL36A, PSMD10, ATP6V1G1, SNX2, MYO1F, PPP6R3, S100A8, PDLIM7, ARPC2, CBX1, ANKRD44, MFSD1, DDX3X, STMN1, OLA1, HSPA9, ZNF653, RPS20, NENF, GFPT1, SLC39A14, FXR1, LSM12, MTMR4, ENO1, PURA, DNAJB12, NUP133, RPL27A, NOTCH1, SND1, DPF2, SLC25A11, ALB, NUP93, MAP4K1, PSMA5, PRSS1, EIF5A, SETD2, KHDRBS1, SURF4, MTA1, NEK6, CALR, DBI, ANXA5, S100A7, EIF3D, PSMD7, MDH2, RPS27A, CDC37, RAB14, AGO3, TNRC6A, UFL1, SDCBP, DHX30, SFXN4, RP9, KRT85, FKBP5, PPT1, KRT3, ZNF148, RSF1, HNRNPL, RPL24, PPP3CA, UBE2M, CSDE1, EIF4G3, CNOT1, TXLNA, TLN1, UBE2N, XAB2, RAVER1, HELZ, DHRS7B, WARS1, RNF213, PSMD11, CLEC11A, EIF4A1, PELO, TTYH3, PGAM5, DNAJB2, TGM3, DNM2, GTPBP4, RAB13, MAGT1, HDLBP, PSMD8, CYB5R3, ABCD3, H1-2, CTPS1, GNB4, USP15, GDI1, DDX3Y, ARID1A, RHOA, SOD1, DHFR, NASP, ARPC1A, RIF1, RAF1, AUP1, AKAP8, HCLS1, PRPF40A, SLC25A10, TXNDC5, CDC5L, MRPS9, SMC2, ADRM1, AP3B1, UPF1, NFX1, LUZP1, TASL, MCM3, UBR5, RALY, MSH6, SF3A2, DNAJB1, PRDX3, HSD17B4, TIPRL, DEK, ACTN4, CDK6, SREK1IP1, ANKHD1, ETF1, AHSG, ANXA6, UBA2, RPL15, SCAF11, CALM2, QPCTL, SF3B2, HNRNPA1, ADCY7, LIMS1, AK1, ATAD3A, SSBP1, MCM2, YWHAE, DHCR7, NDRG1, ARHGDIA, LARP4B, MTDH, XPNPEP3, STRAP, RPL35A, MRPS2, SRSF4, KPNA2, GPS1, USP14, BOLA2, PSME2, MPO, NOP58, DNMT1, DVL2, RFC2, VPS13C, EPB41L2, FDFT1, ZNG1A, KIFC1, ITGB2, ATP6V1A, C1QBP, AARS1, RPL23A, AHCY, HNRNPU, ECI1, RNPS1, GPI, MSH2, PRPF8, RBM8A, ATAD1, DSG2, YTHDC1, DNAJC10, ARID1B, STAT1, DBN1, UBA6, NAA15, MYO9B, COLGALT1, LAMTOR1, SEPTIN7, MORF4L2, SERBP1, TRRAP, COASY, MTHFD2, NR3C1, CLINT1, RPL36AL, ZC3HAV1, ARHGEF1, TDRD7, NPM1, CIT, SNRPD3, VDAC1, ZNF207, TRA2B, NDUFA13, SMC4, SEC23B, TAP1, SRSF2, SRSF3, SUPT16H, CWC22, TRAFD1, RPL9, HMMR, PIK3AP1, HNRNPM, PANK4, LRCH3, TSPO, CTSD, RPF2, SRSF5, MAGED2, C6orf120, RPS24, CAPZA2, RAB32, UQCRQ, ATP1B3, RPL28, DDX6, RABGGTA, PNP, DNAJA2, RPL32, IPO5, TPI1, ACADM, HRNR, XPO5, RPS27L, RTN3, PPP6C, SPRR2E, ADSS2, CHMP4A, PSMB6, TES, TUBB6, MYL6B, PSMA7, XPOT, CCDC88B, ARHGAP15, PLAU, PAK2, CSNK1A1, RPS10, KRT17, DOCK11, HNRNPA0, HSP90AB1, CRIP1, PSMD13, GOLGB1, AGPAT5, DSTN, KRT9, DYNC1H1, P3H1, TACC3, FAU, HSD17B10, PFKL, LGALS8, ABHD12, PYCR3, SNW1, IQGAP2, RPL7A, SAMM50, SATB1, RPS14, EEF1B2, HNRNPDL, NONO, DLST, UBE2L3, CKAP2, PRKAR1A, DCTPP1, CPT1A, SPC25, CMPK1, PGM2, SPECC1, ROCK2, RNF167, PFN1, UBE2Q1, HSPA5, TPM3, ACTR2, TNRC6C, SF3A1, TBK1, MT1G, ACO2, SIN3A, HNRNPH2, LYN, HDAC1, EBP, INF2, NIFK, SSB, TRIM25, SART3, BCL7A, PRDX4, UBE2K, TUFM, AGK, DOCK8, PPP1CC, AGTRAP, COPB2, NME2, PDS5A, SLC25A6, RBM25, MICAL1, LSS, UBE2O, ZNF121, TIMM23B, DDOST, TARDBP, ECPAS, NUP214, PARVG, RPS6KA1, PI4KA, HADHB, MAT2A, RPL17, DMAC2, ERLIN2, SPTBN1, KPRP, CREM, PREP, DNTTIP1, H2AC11, PCM1, PGK1, ATXN2L, GOLGA8O, GNB1, RICTOR, RFXANK, SLC25A15, EWSR1, BRIX1, SFPQ, RFXAP, VAC14, VAMP8, SF3B1, GSTM3, CALU, HGS, SERPINB3, MRE11, KNSTRN, RRS1, MFN2, PRDX6, PFDN4, DDX39A, JAK1, CHI3L1, RPLP0, RAB35, APEX1, DPP3, RAB18, LGALS3BP, KRI1, MTFR2, QPCT, KRT14, RRAGA, ILF3, PRPS1, RBM3, STXBP3, CES1, DCTN1, PRTN3, IARS2, AGL, RAB1B, PPP1R12C, NACA, GMFG, LCP1, MAPRE1, PEBP1, DCPS, SLFN11, NME1, TSG101, MRPS7, FMNL1, XPO7, DSG1, SRP68, ZDHHC5, GLS, TRIP13, AIMP1, VPS72, RUNX1, CAMK2D, ASPH, AIMP2, MACROH2A1, AP3D1, PIGR, CLIC1, ARPC5, CCT3, RAN, SBSN, MRPL12, PFKP, VAMP7, VBP1, PREX1, IDH1, COMT, DCAF8, PGRMC1, TUBA4A, AIFM1, LGALS3, FABP5, RPL6, FEN1, CLCN7, RPLP2, PLXNB2, MYH14, TRIM28, EGFL7, STARD9, RBMX, MYO1C, SLC16A1, CKAP4, BTK, ACTR3, HDAC9, ARAF, VASP, TUBA1A, LMO7, MYH9, IMMT, RAB21, RPS4Y1, CCT7, ELOB, KIF15, SNRNP200, EHMT1, SAR1A, PA2G4, RNASEL, CHORDC1, RCN2, PSMC1, MNDA, KRT76, CCAR1, IMPDH1, HSD17B11, NIBAN1, GCN1, CTCF, RFX5, LRRFIP2, TF, RLF, CHID1, GSTO1, TAGLN2, SFXN1, CNOT3, TUBB4B, MICOS13, YWHAG, DLG1, HSPH1, RFX7, CHP1, SMYD3, CDK5, PCNA, HSP90B1, DDX18, TCEA1, DENND3, GSTP1, GNA15, CHMP4B, RPL13, EVL, SRGN, USP9X, ACTBL2, ATP5F1C, YY1, DUT, RAB2A, SPAG5, TELO2, CUL4A, CKAP5, DKC1, ACACA, LYZ, RIGI, GLO1, ANKFY1, GMFB, HSPD1, DNAJC13, TRIOBP, RPA1, MYH10, SETD3, LBR, TFG, ITPRID2, CORO7, PPP1CB, PARP1, POLD3, NCBP1, IK, ZNF41, HMGCS1, GNB2, SLC25A19, SMPD4, TPP1, USP7, GEMIN5, FGD4, MCM4, CCT5, HUWE1, FIS1, OSBPL8, GALC, GFI1, TMOD1, COPB1, RFC5, CHERP, RPL5, PLBD2, MAP7D1, IKZF1, COPG1, CENPE, RANBP2, NIPBL, PDCD6, MPRIP, DAGLB, HNRNPK, TNS3, G6PD, GRK2, ACP1, RBM14, SLC67A1, HMGB2, SPCS2, ASS1, VEZF1, CTDSPL2, CEP170, VAPA, EIF2S2, PLIN3, PRKCD, ELAVL1, ARHGAP17, RTRAF, ASCC3, WDR33, RAB11FIP1, SRPRA, DDX39B, WDFY1, NIPSNAP3A, RBBP4, BANK1, CYFIP1, ARHGAP45, ELMO1, RNF5, EHD4, FCGR2C, PRDX2, PSMD4, RRM1, FCGR1A, KRT77, LMAN1, PNN, ITPR1, CDC50A, BOP1
